Gene lists read by software from the paper's tables and supplementary files (Rummagene). Names were converted to human gene symbols, whatever the organism studied; row order is not kept.

Genes (2443): SRA1, PSME4, ANO3, PIGS, KIF11, SF3B4, NR1D1, IL2RA, ICAM1, ATXN3, SLC9A9, AGTR2, VAMP2, MME, VASN, USP40, GABBR1, NMUR1, NAA20, PIK3R3, PPP1R9B, STMN3, MYOG, MEGF11, TMED10, ACTN2, SLC3A2, CCN1, MRC1, SCIMP, MAP6, BCL2, SLC5A7, EPHB1, CNR2, HCN1, USP7, TBX5, B2M, PTTG2, GNMT, FCGR2B, TUBB2A, MYO5A, PLD3, MCM3, GPI, MAG, BMPR2, ACACA, PPP2CA, NKX2-2, MCU, PHLDB2, LAMA1, ERBB2, AQP1, ERCC2, RPL12, CLIC1, BLOC1S4, NDUFC2, PPFIA2, RAF1, STK25, S100A5, ANO9, TSC2, LMAN2, NODAL, LBX1, ZNF488, SPEF2, TOMM20, PCDH10, SLC22A11, RPL5, RELB, ATP1A3, RTN4, TRPV4, G6PD, EBI3, RPS27A, NPY, LAMC1, H4C15, RPP40, RUNX1T1, FUS, POLQ, RAD54B, HIP1, TAB1, TWSG1, GNPTG, NOTO, RBBP8, RAD54L, IL7, RRP8, TDP2, CACNG5, CREB1, HJV, MGP, SPOP, ELN, ERCC6, FBN2, MYOC, IFNA2, SLC6A4, USP17L5, SYT5, LDLR, KPNA2, RPS6KB1, NDUFC1, PURA, GRM7, NBN, RARA, PACSIN2, MYL5, PAM, RAMAC, XK, FGA, MAP4K4, FGF17, NCK1, PROKR2, KCNN1, MGAT5B, EPO, PPP1R15A, LIME1, CMPK2, PIGQ, RFT1, TIMM50, SNAPC1, GAR1, TPCN2, PSMD4, OCRL, ZFPM2, GSTZ1, KPNB1, HMGB1, CSE1L, BAG5, TAB2, PRKD2, THPO, CD40, SLC25A33, IKBKG, PLK3, VCAN, BRDT, YWHAQ, DBNDD2, FGD4, KRT6C, MYRIP, AGT, PSMD7, PSMD12, LGALS9, VEGFA, TRIM10, SPACA4, CIITA, SOCS1, RPS6KA6, RUNX2, DHX38, USP1, SLC12A5, CAV3, WASHC5, XAB2, KLF17, SHISA5, CD36, ROCK1, SLC5A8, UBA52, GAS6, PPP4R3B, REG3G, CBLN2, THRAP3, PAFAH1B1, SNPH, APC, NIBAN2, ALKBH7, ARHGAP26, UGCG, AGO1, FBXW11, ETFB, STAT5B, PARK7, PTAFR, TPM1, HPX, GTF2H2, ATP6V1G3, ARFGEF1, DYDC2, CXCL3, LCE2B, DNM1L, MAP3K1, PAOX, NSMAF, FLACC1, AQP7, IZUMO1, PDE3A, SURF1, CXXC1, CYP26B1, IDI1, PRKACB, TBX20, NIT2, SLC23A2, DPEP1, GAB2, MTMR2, UBXN4, ACTG1, ITGB3BP, AVPR2, TAL1, ITGB5, PLK1, PLD1, NOS1, RHOC, STING1, PASK, RBP4, COL5A1, ABCG5, BMP2, TACR1, HNMT, HNF4G, PIGU, USF1, CCNE1, NPBWR2, UBE2C, ATP1A4, CALM2, MNAT1, FAT4, BST1, ELF3, DIS3, DDX3X, PCK2, SOX14, TNC, CNOT6L, ADSS2, UVSSA, AP1S1, SERPINB9, RTP5, GRXCR1, RENBP, TCEAL7, LFNG, TP63, POU4F2, MMP2, PHLPP1, COX5A, PIK3CA, BIRC6, PHETA1, ERBB4, BPNT2, AGER, RXRA, RMI1, SLC7A3, SOS1, UBE2I, RPS3, EIF4ENIF1, PIP5K1A, CLU, PLAT, WASF3, GPD1L, TYMS, SPTLC1, CTSK, HDAC2, COX6A1, CTTN, HMGA2, RPL31, PLA2G2F, CLASP2, LCE5A, GNG10, MLLT3, HRH1, TDRD5, LATS2, ST6GAL1, STX3, STX2, PTPN1, PLCB2, PLCG2, COL11A2, HCN2, PSME2, CMKLR2, CYP2A7, LILRB1, DHX37, DDX52, PSMD5, NOS2, FOXJ1, DHH, CWC22, TPD52, KYAT3, PSMB7, NEK7, LAX1, COL4A3, MAGI3, GNG2, CDX2, ITGB1, SUZ12, SLC5A5, PGLYRP2, AOC3, LMBRD1, NECAP2, PRKAR1A, BRIX1, AURKA, GPER1, GALNT2, CEACAM1, EEA1, TRIP6, DBN1, GATA3, RGCC, PSMD6, CNIH2, APAF1, NRAS, ACSS2, KCNH3, MCM5, AURKB, IL21, STAT5A, STAT6, VAV1, MARK2, NEIL1, TCEA1, DEFB110, TIE1, ASNS, PPP1R37, LCE1E, COMT, DLST, IRF5, LLGL2, DNAH5, RAB32, UGT1A5, PSEN1, TRPV1, SLC22A13, IDE, GART, MUTYH, SOX18, PRKCH, MTOR, CDH1, CCL21, FGF22, MAP3K8, CDH10, MFSD2A, RHOBTB3, CROT, ASPH, SCRIB, SYK, ERRFI1, WNT7B, RPP38, OPRK1, ADH1B, TRDN, HAVCR2, ARHGEF17, HERPUD1, FZD5, STAM, PPP3CA, PRKCE, PRDM1, LHX2, WBP11, IL33, PIH1D1, AP2A1, EXOSC3, PSMA3, CPLANE1, ATP6AP1, ECSIT, PLAC8, CEP83, UCN, KCTD16, LPAR2, BDNF, CTSL, HMGCR, TIMM23, CHERP, STX8, EPHA2, CTSG, PES1, RSF1, TP53INP1, SMARCD3, STXBP5L, ID4, DDX47, GMPR2, CCN2, DEDD, MCM7, SEMA4C, GRM6, ST3GAL3, SLIT2, CNTN2, USP12, LYN, PDGFRA, COBL, TRPM2, HLA-A, STRADA, SLC26A8, IL17RA, THY1, SYN1, RAD1, ECEL1, GPR4, HSPA2, CPA4, RPS15, SLC22A1, DVL1, PAQR5, EDN3, KCNK3, NEU1, CITED2, PERP, ARNT, NPY2R, HOXD11, NRP1, TRAF6, RNF139, MET, ZNF335, ABCA3, GNAQ, SLC30A10, KDSR, DNM2, JUNB, NF2, RYR2, DUSP14, STX5, CDK5, HACL1, ACP5, IFIT1, RAB10, GCNT1, CHI3L1, NECTIN3, FOXN1, IRS2, ZNF304, RRM2B, ATP10A, C4B, MAP3K14, CLVS2, RICTOR, KITLG, UBE2D2, NPPA, PFKM, PTK2B, TBX15, HNRNPR, PITX2, AMBRA1, PDLIM7, DICER1, IAPP, CFTR, SNRPG, SMAD4, PSMD2, PRC1, SPP1, SSTR3, DHRS9, FASTKD3, ADAM9, TC2N, PHF2, NOG, ALKBH3, IL36RN, SLC9A1, GALNT5, TFRC, CNEP1R1, SEZ6, SMC5, MBD3, TNFSF11, GNGT1, PTPRO, GABRR1, PSMA1, XDH, ATP13A2, IKBKE, KREMEN1, NFE2L2, S100A12, LBP, ANKRD33, KCNK6, PI4K2A, TRIM36, AP1G1, B3GNT5, GTF2H4, PRLR, SKIL, GDNF, TAF13, UBE2B, GSK3B, TBC1D1, ETFDH, DRD2, ZCCHC18, KCNC3, WASL, FKBP4, ZSCAN32, PAX7, SIX4, RAB31, ENDOG, PPP1R16A, EEF1AKMT1, FGF20, POLR2E, KCNJ11, UFM1, PHB1, ADRA1B, NUSAP1, ISCU, TNFSF14, STAT1, RPS5, STK3, HYAL3, RBCK1, ACAT1, LCP1, APOC1, NPEPPS, HCN4, AKR7A2, KRAS, MAP2K1, PTGDR2, CASQ2, ING5, TSHR, SIRT7, HSPA5, DYNC1H1, CHD5, KLF4, HADHB, TRPM7, TNFRSF1A, NOS3, NEUROD6, TCF12, MPPE1, HFE, ESR2, ITGA1, UCP2, CUL1, TM4SF4, OPRL1, ACE, POLM, FNTA, RPL10, PLSCR1, PSMA8, BET1, YAP1, JAK3, RPUSD3, KCNQ1, HAND2, FH, PTPN22, MYH3, FFAR3, LAMTOR1, DCLRE1C, MUC1, NOTCH2, DNLZ, PLA2G1B, NCOA6, IRAK3, RPS25, AKAP6, USP35, TNXB, FAAP100, SP100, CD244, ASS1, RPL35, GRIA1, ACOT6, CHRNA3, ATP6V0A1, GATAD2B, LRFN2, APOA4, B9D2, SERGEF, MLLT11, MASP1, CPLX4, PHOX2B, PTBP3, CCDC80, FGFRL1, TMEM165, MAD2L2, KCNH2, MPC1, IL10, RBM15, PSMD11, USP17L4, KDF1, BCR, LSM3, S100A11, SCCPDH, MUC17, PHYH, SLF1, HDAC5, SHB, AIRE, NTRK1, LAMP1, POLR2H, RNF144B, PRSS12, GCKR, BMPR1A, ATAD2, GRM2, SLC6A13, C2CD4B, DCTN2, P2RY1, GPLD1, RAMP3, SEMA3D, COPA, PAK2, NPPC, CTSH, CD52, HSD17B3, BCL2L11, FGFR2, INPP5B, SETD6, RASA1, RPL22, PIN4, SOCS3, BICD1, AOPEP, MEIS1, GSTM2, DNPH1, PRELID1, NINJ1, FSTL4, GGT5, LIG3, ACTC1, ZNF622, MBD2, STARD3NL, HSPA1A, KCNA6, MAK, ADORA1, ATG13, DYNC1LI1, SFRP2, NR1H3, CPEB3, ATR, PIK3R1, ADM, TBX21, DNPEP, THNSL2, MEF2C, GCLM, ZEB2, PRSS2, PIDD1, OLFM2, SPG11, CSF3, ZNRF1, TNFAIP3, L1CAM, RAB7A, LEMD3, MAPK14, FFAR2, PDK4, ATP6V0E1, GRN, PODN, SYT4, GTF2A1, RAD51D, CCL13, SOX4, DMAC2L, ARRB2, RBM38, ASTL, BCKDHA, CHRNA6, SIAH3, HOXD13, GCNT3, INPP5D, CHST3, H2AC6, APOF, STC1, PTPA, PPP1R9A, PDGFD, BMPR1B, CLSTN2, LTF, MRPS9, PITPNB, SGCA, ARHGEF25, CNGB3, CHN2, LRRTM2, HTR2B, CARD8, PSMB9, TBX3, H4C9, CD109, AMIGO1, SMARCA4, TBCC, PRPF4, ZNF100, PFN3, ANGPT4, MAP2K3, IFNA1, KCNA10, RBL2, SNCG, FBLN1, XRCC4, SLC22A4, RPH3A, DDOST, ADIPOQ, DRD4, ZBED1, POMK, NDUFS7, PHF19, CD28, EXOC3L1, GAS2L1, GCK, CHST12, CACNA1C, WHRN, TOR2A, ANXA13, TM6SF2, AP3M1, SLC25A30, KDM4D, MRPL47, SLC10A2, IARS2, CEP192, SENP2, GTF2B, CAPZB, GRK1, MMP25, STRAP, TRIM28, VPS54, SFRP1, MTIF3, ZP3, GLI3, IVL, XPA, WFDC1, LDB1, ARPC5, TGFBR3, TCIRG1, EIF4G1, GRB7, IQGAP1, PLA2G10, GLRB, CYP2U1, IRF3, INHBA, APBA1, ROCK2, SYT11, CHEK1, USP44, IFNA6, TWIST1, RB1, APOA1, PTCHD3, CTNNA1, DUSP22, RARB, ABCG8, H2AC19, MYADM, CYP3A4, SYNM, FZD4, C1RL, PIAS1, TTN, KCNIP3, FOXB1, OR10A5, IGHMBP2, IL5, IL4R, HLA-DQA1, CHUK, GLIPR2, CDKN2A, HLA-DRB5, LEMD2, SLC34A2, OR5L2, FGF23, CSF1R, ACTA1, POLR2J, TOMM7, USP25, DACT2, FBXO5, SNCAIP, EXOSC4, WNT4, HTR2C, HLA-DRB4, RPS3A, COL9A2, DPP3, IFNB1, POLR2K, ACHE, DGKD, ADRB1, CSNK2B, MYH2, CYP4A22, PCYT1A, NOD2, SLC38A10, SLC18A2, TCAF2, MMP15, FGF19, TOP2B, CDKN1B, PARVB, WNT5B, TBX19, VPS4B, SMYD1, EIF2B2, WAC, GRIN2A, TINF2, TRPA1, GLI1, ST6GALNAC6, ZC3H12A, FBP1, SOX1, GNL3, SLC44A5, USP17L2, MRPS18A, NUP58, HP, PKLR, HLA-DRB1, SLC37A3, GNA13, EPAS1, NDUFB4, SMG7, SLAMF6, NKX2-5, ATRX, PLEKHM2, KDM2B, CYP51A1, HBD, VIP, WFIKKN2, EIF2AK2, ACTN1, HNRNPH1, RIPK2, PFKL, PDCD4, NUP62, SMARCD1, SDC4, SEC24A, NUDT10, TTYH1, SCX, GLRX2, RABGEF1, LSM2, NABP2, MAP1LC3C, MELK, RPS20, TRIAP1, PADI2, UBQLN2, IFNG, ADH7, UBE2N, SOCS5, RPS13, VIPR2, ERLIN2, LIPG, EEF1AKMT2, RNASEH2A, HCFC1, IDO1, TSHZ3, TRIP12, TPR, RCOR1, POU2F1, ATP1B1, CPT1A, PPP3CB, GEMIN2, TUBE1, PSMB6, AP2B1, AEBP2, RBX1, TAF5, KPNA1, BRK1, SDC1, SSR3, TMEM79, MAP2K4, RAMP2, AKR1C3, VARS2, ALS2CL, CACNA1A, SMPDL3B, ENAH, BCL2L1, WDR82, RC3H1, GDF2, SIPA1L3, ELF5, CHRNA7, INSR, SPTB, TNK2, ITGB7, FOXH1, SENP6, CTSS, CDC6, LAMTOR3, RGN, HSPB1, CRHR2, DISC1, HARS1, BCO2, IMPACT, UGT1A7, SPRED1, TBXT, GNA12, CCR5, FOXF1, PRR5L, DIO1, CDX4, ATXN1L, ENG, CTNS, CRIP1, CLGN, ADORA2A, GRAP2, RET, EPB41, PPIF, DUOX2, NUDT4, HOXA9, ABRAXAS1, PPCS, CES1, P2RY2, NDUFA2, GCFC2, ALPI, H3C11, SLC9B2, IFIH1, MYH10, RGS20, PKD2, TBX2, ARHGEF3, CCL3, ICAM4, HES1, SMPD4, EPHA3, KAT2B, CYP19A1, PTGES3, DES, IL20, LAT2, ABCC1, PSME3, FUT5, HAAO, ATP6V1G1, BCCIP, POLR2C, RECQL5, S1PR1, PPP1CA, GLI2, NAGLU, PTPRZ1, C8G, NAMPT, ACOT2, MACROH2A1, TP73, CTSA, DNAH10, COASY, RAB11A, CLIC2, EXO1, FGF3, CASR, CLNK, DNER, PIK3CG, GNGT2, WNT8A, MXI1, CARMIL2, CDK1, PDK3, FBXO22, MED1, SLC7A14, KCNQ5, NPAT, NFKBIE, SALL1, ZHX1, MBOAT2, GOLGA1, RPAP2, FBXL2, FOXO6, ADRA1A, FOXC2, LRRK1, ATP1B3, SLC9A8, BAK1, PIGB, SLC44A2, APLN, SCN1A, VPS33B, PFKFB1, KLHL31, TGFB2, GRB2, ATXN2, NAPA, RXRG, IFI16, IL1B, DMRT2, STARD13, TANC1, PLA2G4A, NAAA, PIWIL2, FLT3, CYP27B1, DAGLB, UBR2, DPH5, GIGYF2, DNMT3L, TLR7, FDXACB1, RNASEK, PLK4, OPTN, GJA4, AKT1, AAAS, STX1A, WNT7A, PML, SLITRK3, MTHFD1, GPD2, SPI1, EFHC1, BEND3, EP300, FZD6, NAA15, PSMD13, CHD8, TRIB3, SLC25A10, ABCB1, CLTC, PTGER4, ZIC3, DDAH1, POU4F3, FABP5, FHL2, NDUFA13, AMACR, LY96, AP3D1, EGLN1, STK11, ARHGAP5, PDE4A, FURIN, GAS1, POM121C, GOSR2, DKC1, TNFRSF12A, COL28A1, TRPC1, ESRRA, AGXT, ODAD3, PCLO, NOBOX, ADCY4, FBXO31, BACH2, CACNA1B, IL12A, PLEKHA3, ERCC1, ACY1, KDM1A, OPN1MW, BBS10, FAS, PNKD, TGM7, COL8A1, ERP29, FGF14, TBP, PVR, SLC11A2, AGXT2, DHFR, XRCC5, KRT14, ST6GAL2, ITGB2, WDR45, LEP, DCT, MTF2, OGG1, SNAP25, P2RX5, NDUFA1, FOXA1, CLASP1, PLXNA3, PIN1, TALDO1, ACSF3, SEZ6L, HOXA7, CHST5, CA4, NME1, SF3B1, SLC7A7, RALA, TAS2R20, KLB, ALDH1L1, ABHD6, BNIP3, FTO, PRMT1, GNG12, OSTM1, THRA, ITGA4, ALDH3A2, ZFYVE28, GLS, TTK, SHOX2, GOLGA2, CXCR3, DDIT3, BLM, CXCL13, NR4A3, LIMK1, MAPK9, ZNF189, JUP, ITGA7, GPR119, VCL, DPPA2, RNF13, SWAP70, VPS26A, SEC61G, DNAJB11, ABCA7, EIF4EBP1, GLCE, CCR2, VIL1, SNRPB, HK2, CACNA1F, GAP43, CD44, HLA-DPB1, PSMD14, HLA-DRB3, CDCA8, HK3, SIX1, TNFRSF9, KCNK2, MFGE8, PTCH1, ADAM17, AKT1S1, LRRK2, HSPG2, TINAGL1, NR2E3, RABGAP1L, SYT16, FZD3, NHLRC1, EXOC2, TRAPPC1, ANK2, TIMP2, PYDC1, SPAG9, NFKB1, MAFB, NXNL1, SKI, ISL1, FABP7, DEFA1B, CSGALNACT1, AMER3, EFNB1, CYFIP2, APOE, NUP155, AICDA, SP3, NCR1, ALX1, SEC14L2, PTK2, UBC, PDLIM2, SLC16A8, FAM20C, RND2, APOBEC3F, CENPF, HRG, PKP3, PIP5K1C, TRAPPC4, EXT1, KIF26A, ATG4C, MBIP, RNPEPL1, CHEK2, SLC26A4, NR4A1, LOXL1, RUNX1, SLC8A3, AREG, RAG1, KLHL17, TK2, NBL1, KCND3, GPHN, RNF168, ADCY5, SH3PXD2A, ALDH5A1, TLR4, RPL24, GSS, PYGM, ITGA5, ELANE, MYO6, SLC35D1, CTSE, NSMF, SCN2B, PSME1, ATP1A2, APEX1, TBC1D10B, MT-ND1, PHF20, E2F3, DYRK1A, GJA5, SCN4B, PLIN5, DAB1, EBF3, HOXD9, SGSH, GSTO1, DNAJC10, KIT, IFT46, DKK1, GDF15, COG3, KIF1A, PCK1, CHD4, ANAPC1, CD164, NOX4, SIRT5, EFTUD2, CAMK2B, ULK2, UGT1A3, CDC34, COP1, EFEMP1, MSH2, COL1A2, CLEC4E, SNX1, BMERB1, UBXN1, SEMA3E, CAP1, TPGS1, B3GNT4, YWHAH, PEX2, PSMD10, SSC4D, LYPD1, OR5M9, GATA2, SEC31A, OXA1L, PSMA2, LGALS12, IGF1, NFATC4, SEC16A, CA1, IFT20, PLXNA2, NMT1, CLOCK, MYL2, RUBCN, FOXP2, NSMCE2, CD160, NT5E, LRRN4, RASL10B, AKAP4, GSPT2, ABLIM1, TEX2, MAPKAPK3, RPS27, L2HGDH, PTBP2, PSMF1, ANAPC15, ALPL, KLRC2, MAP3K12, VAX2, SMO, COL15A1, UNC13A, NTSR1, HTR1D, PKDREJ, PEX14, MGLL, BRMS1L, CNOT1, CDHR5, ANXA8, ITGA2, CSNK1D, CELF1, PPBP, MATR3, JUN, STAT3, ABCA1, PPP1R3E, BPGM, CLCA4, SYCP1, RAB6A, STX4, NSUN2, FGF8, FRS2, CUL3, STX6, MAOB, GOLGA4, RAD52, SLC4A11, ORC4, ZP4, GRIK2, TLR3, PLOD2, CALU, P2RX7, CDH24, RBBP4, F2RL1, GEN1, C1QB, JAG1, ATG9A, FUZ, CDH19, SLC28A3, PEX16, SLCO6A1, GBA1, NTN1, SLC39A10, KRTAP4-3, SPARC, APLNR, PARP6, POU4F1, MORF4L2, AK4, PIK3R2, SLC6A6, MAFF, PELI1, CCND1, PRKAG1, STRC, CRYGD, TRIM32, GPATCH1, DDAH2, KCNS3, HAUS2, RHOG, ADAM8, DNAJC3, CNOT8, EMILIN1, GADD45A, NRG1, OR51E2, MRPS6, MSN, DNAJC19, GP1BA, STAG1, MPC2, POLA1, TP53, CYBB, RPS29, OGT, IPPK, HJURP, OPRM1, KRT17, DYNC2H1, DDX4, CD74, KMT2A, PSMB4, CDC20, ABCA13, KIF13A, ABCC2, RNF8, DYNC2I1, PTGS2, ATP4A, SLC1A2, DLG1, FGF7, CFAP410, OGFOD2, RAD9A, RAB27A, CBLB, PDE8A, ABLIM3, TAS2R30, AOC2, CYP4F2, GDAP2, LRIG2, OSCP1, KANSL2, CCL5, CALCOCO2, PSMD1, ESX1, ACSL3, FSCN1, RORA, CYP4A11, IREB2, EGFR, PPP2R2A, TIMM17B, SLC24A4, ACKR1, DSPP, TDO2, HCRT, CSNK1G2, RAD51C, RAD50, BID, PRAMEF4, COL1A1, CCL20, GAL, HIF1A, NR4A2, PDE6G, LPIN1, GSTM5, CHDH, TNF, SEMA6B, TRH, WWOX, ACMSD, RNF115, RAD23A, SREBF1, DCTN4, PRKACA, GNAI1, GNAZ, PRKCZ, MICA, BECN1, SLC66A1, BRIP1, YBX3, C9, ANXA5, NR1H2, MBL2, XIAP, HYOU1, TRAF3IP2, DRD1, RXFP3, CCR1, SIRT2, NOTCH4, IFT70A, SLC25A19, GIT1, FSHB, HDAC1, ADM2, RUFY1, COPZ1, HTRA4, FGF10, IL4, ARPC3, VDR, CAMK4, MAPK11, ABAT, GTF2F2, U2AF2, CDKN1A, BMP15, SNCA, RP1, NUP50, FOXRED2, RPS6, AKAP5, CLCNKB, HLA-DQB1, DDX25, VAMP7, LRTM1, GBX2, KLC3, HDAC7, FGF2, SLC13A4, SCARB1, DIS3L2, GPAA1, GSK3A, MGAM, CCRL2, CCNT1, PIK3C3, ALG9, IL17A, RAMP1, MT3, IL27RA, SLAMF1, DEFB135, BBC3, PGK1, ITGAV, SYNGAP1, DEFA3, HOXB5, CHST4, CACNA1H, MRE11, CCNE2, CCL19, CEBPB, IL6, PHF23, ARID5B, SCN5A, ADCY3, GABRQ, YBX1, MYL1, CSNK1E, ADGRB2, FIS1, NR2C2, SPAST, NUBP2, CAB39, NUP107, MYH4, RAB1A, POSTN, WDR3, SIGLEC9, NFATC1, IL13, SLC25A4, CASP14, NOTCH1, PYGB, FTH1, OSGEPL1, HYAL1, POLR2G, H2BC12, EDN1, SERPINA3, LGR4, MEFV, RPS4X, HSD17B12, POLR3A, LEF1, ADAMTS12, FANCD2, NT5C2, ADRA2A, PAX8, NADK, MTNR1A, KDM2A, TSLIG3B, JAG2, CASQ1, INSIG2, RAB12, TERT, RNASE3, ATP2B2, KNG1, MYOD1, ANXA11, DACT3, CRTC1, LIN54, PGAP3, RAB5C, HNF4A, SLC39A8, PSMB1, CYP7A1, NCKAP1L, RACGAP1, KCNJ6, SMARCA2, EGR2, MORC3, SECISBP2, CALM3, ATM, ARHGAP1, JUND, AKR1C1, ST6GALNAC3, GRHPR, GHRH, SLC29A2, ATP6V0B, NTF3, ANKRD1, ATL3, MRPS35, ANLN, CD27, LIMK2, H4C2, TACR2, POLR2L, ABHD3, PDGFC, PLG, ADRA2C, PINK1, GNB1, P2RX1, UTP11, TOR1A, ACAA2, PSG1, IL27, RABL3, THOC6, WAS, TRIM44, TNPO2, TAF1, MPP1, PLA2G5, CDS2, FGF9, DPYSL5, GTSE1, ATP6V1A, TOMM22, SARS2, CLN3, ATP2A3, CXCL12, MCF2L, PRKACG, GTF2F1, CERS5, SOST, CHIA, GYS2, PLPP1, RGS22, NUP210L, BBS5, RAP1A, ATP6V0A2, RASA4, SLC39A12, SFTPD, HS6ST2, PPARG, UEVLD, HLA-B, TXNDC5, TEC, TRIM38, SOX8, RAB3A, CALR, SUGT1, SERPINE1, C1QBP, EDEM2, CPNE3, FOXO3, AMN, GSTA5, GSN, UQCRH, XYLB, TLR8, FPR2, PRKAR2B, SLC7A5, MIB2, SLC33A1, GABRA6, RPA2, SYVN1, PKP2, CXCR4, CNTF, CLCF1, GABRR2, FGG, MDM2, CCR7, SPTLC2, DDC, PRKAA1, CBL, RUVBL2, RPL11, FGB, BMS1, MAPT, CSH1, CA14, IGF2, NTRK2, MFF, FKBP1A, MAPK3, NFKBIL1, PDPK1, RDH13, EPYC, PDGFRB, SIN3A, MUC6, MINK1, ATP6V1H, TSNARE1, ACADM, ALDOA, SPHK1, STRA8, CARM1, TGFBR1, MTBP, EBF2, PSMA5, GPX1, RUNDC1, CACNA1G, FBXW7, HSP90AA1, AIFM1, SKP1, SELENOP, GPAT4, TNFSF8, RAD21L1, SEMA6D, RNASE8, TBC1D5, CBY1, CNOT3, RGS3, NDUFAB1, SSH1, NSD1, HDAC4, COL3A1, PPP5C, NUP43, EREG, ZMYND8, KEL, SLC26A6, HDAC9, CENPH, CXCL11, ATP1A1, SYTL5, SVIL, HSPA8, COL2A1, HAUS8, NPAS2, FOS, PNP, DUSP1, HBA1, HAND1, KCNIP4, TF, ZGPAT, RAD9B, PTPRC, GRIN3A, RAB11FIP5, IFT122, UGT2A1, TRIM37, RPL26L1, HRAS, CASP2, SETDB2, SHC1, RRM2, SCARA5, FUT8, EPS8, CDIPT, MAD2L1, MAP3K7, ENO2, POLG, APOA2, BAX, HNRNPK, TGFA, TRABD2A, CACNB4, ISG15, TEK, COPB1, LYL1, AXIN1, SIRT1, IFNA8, PSMD9, HTR3C, PLEK, PROC, MLYCD, CNGA1, PLD2, PLOD1, INHBB, RBPJ, GOT1, FYN, CHST15, DLG4, IL21R, KCNB2, MAPRE1, DMC1, ATP5PF, BMP4, DEFB131A, GPRC6A, EIF2AK3, POLR3F, NDUFA8, CCL2, LDHA, H1-1, ATP5F1A, NCK2, JAK1, GHR, NHERF4, EHHADH, ISG20, PLCB1, KCNA5, MAF, TXK, CLDN11, PTGER3, TMED9, DCLRE1B, UST, EIF2AK1, EYA1, HHIP, DKKL1, BIRC5, E2F8, KAT5, BAG6, HIPK2, OR10X1, PCDH15, RHOQ, VDAC1, ERCC5, COL11A1, EGFLAM, DAB2, P3H2, WNT5A, PPP2R5D, ADAMTS15, H2BC9, CLDN4, ABHD2, PSMB8, GEM, PHKA2, MPDZ, FITM2, ITGB4, STAB2, TIMP1, NCAPD3, PCYT2, MYBPH, FXR1, TCTN1, PDE4B, PREX1, SYCE2, TRIM6, ST8SIA4, BCDIN3D, CSRP1, SPTBN4, CTNNB1, B4GALT1, RRP1B, THBS4, LRIG1, GAD1, CD2, EXTL3, CDC42, C5, CDSN, EZR, MYL3, PPID, LLGL1, LMO7, NCOA1, ZFPM1, P2RX4, ALDOC, H2AC14, G6PC1, ATP1B2, HAUS7, SYNDIG1, POLR2B, MILR1, PDX1, MOB2, DTNA, DDHD1, BCL6, DUSP12, CDH15, GDI1, ATP2A2, H3C15, SRD5A1, GLP1R, PRKAR1B, ZFYVE9, IRAK1, KCNG4, TPRN, H4C14, ASPM, SEMA3A, NFATC2, EIF5A2, PRKAG3, TAF8, MYC, ITPR3, JPH2, DHODH, ADK, RBM18, EIF2B3, LEPR, CAMK2A, PRPF19, PSMB10, PIP4K2B, AQP5, ADIPOR2, CDX1, CX3CL1, POLD1, SSNA1, PKP4, TRAF3, MAP4K1, APP, AMBP, CDK2, TNFRSF1B, IL2, ZFP57, IFI6, PALM3, SERPINA1, CKM, EDNRA, GABRA5, PCDH12, MAML1, SUPT3H, RPS7, CFLAR, YWHAG, SLC25A6, ADGRE1, TIAM1, TOP1MT, COMMD7, AIF1, PDGFA, FOXP3, PTN, TLR9, SIX2, PLA2G6, TMEM100, SLC9A2, VEGFC, PROM2, H3C1, HSD17B10, PGM2, RPS23, NDEL1, NDUFAF1, CRHR1, CHRM3, CEP170, TOM1L2, GNG13, NOD1, RAC1, HGS, DPP6, CIB1, SPTBN5, SOD1, UBXN7, PMAIP1, DMTN, NDUFA5, BAD, CCL26, COX7B, UGT1A8, KDM4A, HLA-DQB2, GUCA1A, MAPK1, HAS2, DDX1, HAT1, EIF4E3, EIF5A, VHL, SFXN5, NR2E1, H2AC17, FGF4, NDUFAF5, CYP17A1, PDE9A, FOLR1, NEUROD2, CPT1C, ABCD1, CASP8, DOCK8, ATP2A1, RHOA, TRMT1L, NIFK, TOP2A, AHSG, MID2, IFT172, DLG2, CHMP2B, ZNF506, KCNE2, EIF2S1, BTK, IL6R, CHMP3, MAPK8IP2, KCNA2, F2RL3, PPP2R1A, CDC16, SOX9, SUV39H1, KATNAL2, AKR1B1, IL33R, TG, SEMA4G, TSPO, FDFT1, DDX41, SEC24B, ADAM15, EZH2, PDCD6, RBM25, PAK5, GPC2, CHMP4B, PDHB, MMP14, FCN1, SMPDL3A, PTPN11, CAD, SERPINF2, KL, NUP188, TCF3, IDH2, H2AZ1, TP53BP1, ANK3, GPR75, PLCL2, ANAPC4, NFKBIA, F3, CTPS1, PRPF31, FZD1, TERF1, GSTK1, NF1, C8orf44-SGK3, PRRX1, SLC22A12, BMX, CDCA5, OVGP1, TNS2, TNKS, DTX1, SMAD3, PCDHB2, JAK2, SEMA4F, EPHA7, VPS4A, CMKLR1, INSRR, PPIH, TRARG1, C6, SNAI2, TBC1D10C, RDX, CCL15, CALD1, NOXRED1, MED10, CHRNB2, THBS1, NLRX1, ID2, AQP4, CD6, TOMM40, EGF, DSP, EPHA5, OAS3, TGFB1, PRTFDC1, AUH, CHRNB4, ZNF565, DNAH7, NPFF, PAX1, SLC6A12, OLIG3, GNAS, PSMB3
Column: pone.0200003.s006.txt--ENO2

Paper: PMC6049916 (part 3 of 145)
